Paper: PMC7407542
Gene lists read by software from the paper's tables and supplementary files (Rummagene). Names were converted to human gene symbols, whatever the organism studied; row order is not kept.

Column: ao0c01323.nxml--compounds
Caption: structures of the studied compounds with their EGFR kinase inhibitory activity are shown in **Table 1**  Chemical Structures and EGFR Inhibitory Activity of 3,5-Diphenyl-4,5-dihydro-1H-pyrazole-1-carbothioamide Derivatives C1–C3024C1C2C3C4C5C6C7C8C9C10C11C12C13C14C15
Genes (10): C4A C9 C3 SUPT20H C5 C2 C6 PLAC8 C12orf57 C7
